Paper: PMC8809623
Gene lists read by software from the paper's tables and supplementary files (Rummagene). Names were converted to human gene symbols, whatever the organism studied; row order is not kept.

Column: pone.0261854.s001.xlsx-TableS1-Genes_in_the_NF-kB_Biomarker
Caption: 1A (right)). The full list of biomarker genes is found in S1 Table in **S1 File**  (XLSX)  Click here for additional data file
Genes (105): PKD2, ZNF140, GCNT2, REL, IRF1, BID, GBP1, EFNA1, AGRP, NFKBIE, NFKBIA, ID1, IL4R, TAP1, ICAM1, NFKB2, CCN2, LEFTY1, TNFAIP2, CCL20, DDN, TFE3, IL15RA, RBMS2, FAM169A, PLK2, MT1A, NME5, ZMYND8, MSX2, TRAF1, TNFRSF9, JAG2, KLF6, GFPT2, CDH4, SQSTM1, TRAF2, TONSL, CDK3, IFNAR2, CD83, PIK3CG, IL6, GCH1, STAT5A, MINDY2, PGF, BIRC2, ST6GALNAC2, IL7R, TNFAIP8, RAB32, TJP2, GATA2, CIC, MEGF9, PCYT1B, OR2H2, SMAD6, SMAD7, IFNA2, KYNU, MCF2L, CYLD, GLIPR1, MAP1B, ZNF44, BMPR2, CCL13, IRS1, IL27RA, CYP2C9, CRY2, RELB, TGFBRAP1, NOTCH2, ITSN2, NTRK1, TIPARP, PSEN1, LAMB3, LAMA2, ID3, MYBL1, SMOX, ABHD2, SOD2, SSX3, TRIM16, ELOA, ITGAX, ABTB2, TULP1, ETV3, ACVR1B, TNFRSF1B, UBL3, ID2, NINJ1, HOXD4, BIRC3, PTGES, SLC22A13, PDK2

Column: pone.0261854.s001.xlsx-TableS2-IPA_Upstream_Analysis_-_All_Results
Caption: 1A (right)). The full list of biomarker genes is found in S1 Table in **S1 File**  (XLSX)  Click here for additional data file
Genes (228): HDAC2, FLI1, NCOR2, CEBPA, NFKBIB, FOXA3, PRDM1, ID1, EP300, ZNF300, FOXM1, TCF12, GATA1, MXI1, HOXA3, IRF9, PAX7, SOX15, IFI16, E2F1, WWC1, HNF1B, VHL, FOXA2, FUS, ZFAT, TAF12, SPI1, HDAC10, ANKRD42, CREB3L4, SMAD5, TCF4, ATF3, BACH2, SALL4, NPM1, HDAC1, ARID5A, ZBTB16, SPDEF, LEF1, IRF7, RUNX1T1, KLF6, BACH1, MAX, NCOA6, TCF3, HMGB2, IRF6, ECSIT, NCOA3, ETS1, TRIM33, EPAS1, HESX1, MXD4, SF1, IRF8, GATA3, ETS2, CEBPD, NEUROG1, GLI3, STAT3, STAT5B, SP1, KMT2D, SP100, IRF1, CC2D1A, ZNF613, IRF2, REL, PPARGC1A, CREB1, ELF3, RBPJ, MLLT3, EGR2, SQSTM1, BCL10, FOXL2, KLF4, TOX, TP73, EGR1, STAT2, TCF7L2, FOXO1, SIM1, HIC1, MTA2, CTNNB1, RUNX1, TGFB1I1, NFKBIE, TBP, FOXJ1, PSMD10, DEK, TAF4B, FOS, NFKBID, PRDM5, CCND1, TP63, BCL6, YAP1, KLF2, HES5, ZFP64, STAT6, SMAD3, EGR4, KLF7, MYCN, TAF4, NFKB2, TCF20, NUPR1, ATF2, CARM1, SIN3A, POU5F1, ETV5, WWTR1, RCAN1, TAL1, ARID3B, MAGED1, ZBTB20, GFI1, DDIT3, SOX2, ATF5, STAT5A, ARNT2, ZEB2, CYLD, KMT2A, ING4, FOXO3, CDKN2A, SMARCA2, STAT4, TEAD4, TAF9, JUN, MXD3, HLX, YY1, STAT1, MSGN1, RELB, SMARCA4, CREBBP, MYC, SMAD7, HOXC6, IRF4, ID3, KAT5, EZH2, SNAI1, SIRT1, HIF1A, SMAD4, GLI1, NCOA1, TARDBP, HDAC3, NFATC2, EHF, NOTCH1, TP53, NEUROG3, NLRC5, NKX2-3, PML, ZFP36, VDR, ZNF423, SMAD1, KDM5B, PPRC1, POU2F1, NOTCH2, TBL1XR1, BCL11B, NFKB1, NRIP1, DACH1, LYL1, FOXP3, ZNF382, ASCC1, HMGB1, PDX1, TAF3, SRF, NFKBIA, MBD2, GPS2, RBCK1, MEOX2, MYBL2, HMG20A, EBF1, JUNB, SMAD2, ZFPM1, RB1, SATB1, ELK1, BCL3, GATA6, ASH1L, PAX3, IRF3, TSC22D1, ID2, TSC22D3, ATF4, RELA, HOXA10, HOXB3

Column: pone.0261854.s001.xlsx-TableS4-Unnamed_2
Caption: 1A (right)). The full list of biomarker genes is found in S1 Table in **S1 File**  (XLSX)  Click here for additional data file
Genes (8): IFNG, IFNB1, IL2, IL4, IL1A, IRF6, IL6, IL3

Column: pone.0261854.s001.xlsx-TableS10-Primers_Used_to_Assess_Gene_Expression_after_Chemical_Exposure
Caption: 1A (right)). The full list of biomarker genes is found in S1 Table in **S1 File**  (XLSX)  Click here for additional data file
Genes (13): BIRC3, NFKB2, NFKB1, IL6, CCL20, RELB, IRF1, ICAM1, SOD2, REL, CXCL1, NFKBIA, IL1B
